Source: Rummagene, which extracts columns of genes from supplementary tables. Genes are given as human symbols even where the study used another organism, and not in the table's order.

Genes (5): C2, C3, C4A, C5, C6
Column: life-14-00227.nxml-Table_1-Standing_Condition

Paper: PMC10890291
